Paper: PMC12617060
Source: Rummagene, which extracts columns of genes from supplementary tables. Genes are given as human symbols even where the study used another organism, and not in the table's order.

Column: ADMA-37-e05852-s001.docx-3-Reference
Genes (5): FAU, RPS26, RPS27, RPS28, RPS29
